Paper: PMC11973182
Gene lists read by software from the paper's tables and supplementary files (Rummagene). Names were converted to human gene symbols, whatever the organism studied; row order is not kept.

Column: 41398_2025_Article_3362.nxml-Table_2-Fixed-effect_coefficient
Genes (47): ADAMTSL2 AMY2A APCS BST1 C1QC C4A C4B CACNA2D1 CD14 CD163 CD5L CDH13 CDH5 CILP2 CNTN1 CTBS DBH DSG2 EFEMP1 FBLN1 FCGBP GPNMB GRN HRG IGF1 IGFBP3 IGFBP5 IL1RAP IL6ST KIT LSAMP MCAM MMP2 NRP1 OLFM1 OMD PKM PODXL PRG4 PTPRS QSOX1 RARRES2 SEMA4B SPARCL1 TNC TNXB UMOD

Column: 41398_2025_Article_3362.nxml-Table_3-Unnamed_2
Genes (6): CNTN1 CTBS EFEMP1 FBLN1 IL1RAP KIT

Column: 41398_2025_3362_MOESM1_ESM.xlsx-Associations_p5e-2-Unnamed_2
Genes (305): ACAN ACE ACTBL2 ACTG1 ADA2 ADAMDEC1 ADAMTS13 ADAMTSL2 ADAMTSL4 ADGRG6 ADIPOQ AFM AHSG ALDOA ALDOB AMBP AMY2A ANG ANPEP AOC3 APCS APMAP APOA2 APOA4 APOC1 APOC2 APOC3 APOC4 APOD APOE APOF APOH APOL1 APOM APP ARPC1B ASGR2 ATRN B2M BASP1 BLVRB BST1 BTD C1QA C1QB C1QC C2 C3 C4A C4B C4BPA C4BPB C5 C6 C7 C8G CA1 CA2 CACNA2D1 CADM1 CALR CAMP CBLN4 CCDC126 CCN2 CD109 CD14 CD163 CD44 CD5L CDH1 CDH13 CDH2 CDH5 CETP CFB CFD CFH CFHR2 CFHR5 CFI CHL1 CILP2 CKM CLEC3B CLTC CNTN1 COL18A1 COL1A1 COL6A1 COL6A3 COLEC10 COMP CPB2 CPN1 CPQ CR2 CRP CSF1R CST3 CST6 CTBS CTSC CTSD CTSF DBH DEFA3 DPP4 DSG2 EFEMP1 EGFR ENDOD1 F10 F11 F12 F13A1 F13B F2 F5 F7 F9 FABP5 FAP FBLN1 FBN1 FCGBP FCN3 FETUB FGFR1 FGL2 FLG2 FLT4 FSTL1 FUCA1 GDI2 GGH GLIPR2 GNPTG GPLD1 GPNMB GPX3 GRN GSN H6PD HABP2 HBB HBD HBG2 HEG1 HGFAC HLA-A HMCN2 HPSE HRG HSP90AB1 HSP90B1 HSPA8 HSPG2 ICAM1 ICAM2 ICAM3 ICOSLG IGF1 IGF2 IGF2R IGFALS IGFBP2 IGFBP3 IGFBP4 IGFBP5 IL1RAP IL6ST INHBC ITGA2B ITGB1 ITIH1 ITIH2 ITIH3 KIT KRT1 KRT13 KRT14 KRT17 KRT2 KRT6C KRT9 LAMA2 LAMB1 LAMC1 LAMP1 LAMP2 LCP1 LDHA LDHB LGALS3BP LMAN2 LRG1 LRP1 LSAMP LTA4H LTBP1 LYVE1 LYZ MAN1A1 MASP1 MB MCAM MEGF8 MEGF9 MGP MMP2 MMP9 MMRN1 MPO MRC1 MST1 NAGLU NID1 NRP1 OAF OLFM1 OMD PAM PCOLCE PCYOX1 PEBP4 PEPD PF4V1 PGLYRP1 PGLYRP2 PI16 PKM PLA2G7 PLG PLXDC2 PODXL PON1 POSTN PRAP1 PRDX2 PRG2 PRG4 PRKCSH PROC PROCR PSAP PTGDS PTPRF PTPRG PTPRS PVR PZP QSOX1 RARRES2 RBP4 RELN RNASE2 RNASE4 ROBO4 RPL11 S100A9 SAA2 SAA4 SELL SEMA4B SERPINA10 SERPINA11 SERPINA3 SERPINA7 SERPINB4 SERPINC1 SERPIND1 SERPINE1 SERPING1 SH3BGRL3 SHBG SLC3A2 SOD3 SPARC SPARCL1 SPP2 SSC5D STAB1 STK11IP STOM SVEP1 TFPI TGFB1 TGOLN2 THBS1 THBS4 TIMP2 TNC TNXB TPI1 TTR TUBA1B TUBB1 UMOD VASN VCAM1 VCL VNN1 VTN VWF
